Paper: PMC6368328
Source: Rummagene, which extracts columns of genes from supplementary tables. Genes are given as human symbols even where the study used another organism, and not in the table's order.

Column: pbio.2006972.s013.docx-0-Target
Caption: PCR (RT-qPCR) was performed in triplicates for all RNAs analyzed. Primers are listed in **S3 Table**  List of primers used for RT-qPCR.RT-qPCR, reverse transcriptase-quantitative PCR.(DOCX)  Click here for additional data file
Genes (26): KIT ACTA2 EPCAM ESRP2 FGF22 APOA2 VIM GAPDH FGF7 ESRP1 MMP9 RPL19 COL3A1 IRS2 GFAP THY1 PTPRC MYC FGF10 SPP1 FGFR2 COL1A1 ALB TIMP1 ELN CCN2

Column: pbio.2006972.s015.xlsx-S7_Fig_A-Unnamed_1
Caption: can be found in S1 Data. For supporting figures, underlying data are available in **S2 Data**  Underlying data for supporting figures.(XLSX)  Click here for additional data file
Genes (7): ACTA2 COL1A1 COL3A1 IRS2 TGFB1 THY1 FGF7
